Paper: PMC3408847 (part 3 of 3)
Source: Rummagene, which extracts columns of genes from supplementary tables. Genes are given as human symbols even where the study used another organism, and not in the table's order.

Column: NIHMS383718-supplement-12.xlsx-Restricted_TC_RTC-HGNC_Symbol
Caption: dataset significantly overlaps with these candidate cancer genes (P < 0.0001) (Fig. 4b and **Supplementary Table 10**)
Genes (1245): CLINT1 ARL6IP5 ITPR1 TRIM37 C6orf62 FAF1 PSMA3 GATAD2B ANO1 ABHD17C MAGI3 PIK3C2A MAVS STRN3 CUX1 CSDE1 ARHGEF12 DYNC2LI1 CTDSPL2 SUPT16H SIK2 G3BP2 TP53 SETD1A DGCR2 ABI1 PAFAH1B1 SERP2 ZER1 FBRSL1 EXOC2 NHSL1 ZGRF1 PLS3 TRAPPC9 SETDB1 ELAC1 LUC7L3 SEC31A ITGB8 METAP2 SPEN VOPP1 ZRANB1 PTBP2 PIGL MSI2 NR1I2 MAPK1 KIF1B DENND4C SCMH1 HPCAL1 UBE2G2 WNT11 CSNK1D MAP2K4 PICALM NF2 PATJ SMAD2 TSG101 SRRM1 TNRC6B RCOR1 XPO1 ATP10B CLPX ERGIC1 SOCS5 CHN2 DNAJC8 MARK3 TMEM164 AUH SEC23A PRDM5 SLC25A23 PDLIM1 FGGY ZNF148 RASA2 PTK2 FLRT2 SNX24 SHANK2 MARK2 CBX3 RHPN2 SAMTOR SH2D4A VWCE UBAP2 PLEKHA5 IREB2 CTDP1 MED27 CDKAL1 ABL1 CARMIL1 UBE3A ZMYND11 ECE1 ASXL2 HERC4 TLE6 SRSF4 AP2B1 NUP62 IER3 PAWR ZNF644 AFTPH POGLUT3 SYNJ2 DNAJC1 MOV10 HOOK3 RAB6A SH3GL1 SKIL OGT VPS54 SERINC3 SEC63 RBFOX1 CDC40 ZC3H4 OPA3 TENT4B CYRIB CLIC4 SBNO2 MAPK8 ESRP1 DNAJC24 SNX5 AKAP9 ZMIZ1 CNOT1 EMCN EIF2S2 VAPA ANKRD17 STARD13 GNA14 MLXIP PBRM1 MCC ACOT9 TAF4 DYRK1A PSPC1 ONECUT2 INO80 ARHGAP21 PTPRK CBLB UBAC2 NAA15 STK39 BMPR1B PTPRD ZBTB1 TPD52 LRBA TSC22D2 PDS5A ARCN1 IQGAP2 PAK1 USP47 NEU1 EPC1 KITLG HNF4A USP9X MYLK4 NSD2 REEP3 KIF13B USP6NL GAPVD1 NACC1 EGFR BCL11B ARMC8 DLG1 STPG2 TNRC18 SMC1B RB1 ARHGAP17 TEC MYCL RALGPS1 RBM26 RHOJ CDC37 SLF2 EIF2B3 CGNL1 NOP2 RAP1GAP2 ZFP62 MLLT3 ARHGAP18 MACROH2A1 TEAD1 ESYT2 NFIA MAST2 EIF4E3 TKT FBXW8 FKBP4 PTPN11 CSNK1G3 APPBP2 DYNC1I2 RAPGEF1 AAK1 MRTFB AFF1 AHCYL1 NSMCE2 KCNQ1 ATF7 PDE4DIP LRRFIP2 ADNP TEX11 BRAF ZNF212 BTBD3 NUP98 BSPRY RAB2A CNOT2 ASCC3 ZNRF2 ZMYM2 SREBF2 CNOT6L FGF10 PCDH11X SMURF2 AP2A2 CCNB3 CNTN4 TFRC CELSR1 AOPEP RIPK1 PAPOLA LNX1 TANC1 PDCD6IP MISP GNA13 KIAA0753 LDLRAD4 JARID2 MAP3K1 DERL1 RALGAPB HSPA4 SEMA4B CEPT1 FBXW11 ITCH CTBP2 LCORL SCFD1 DAG1 ESCO1 MAGT1 LAMP1 EVL SHROOM2 ATXN2 MTREX GSAP LCOR GPATCH8 POR ASXL1 HSD17B12 MAPK1IP1L DACH1 ATL2 ZFX DDHD1 NFIB SLC39A9 TCF7 DPYD DHX32 TIAL1 ZDHHC13 PUM2 KHDC4 GRK6 HSPG2 SEC24A SRC CXXC5 LLGL2 AP1G1 UBE2H SLC12A8 SRRM2 RABEP1 ZNF609 TMED10 PHF14 R3HDM2 FNDC3A KIF13A UTRN NFATC3 SEC62 EP400 MON2 LIME1 WWC2 SETD2 SLC22A23 CMIP SLC7A6OS MAD1L1 FGFR1OP2 LHFPL4 SETD5 STK24 NIPBL UQCRC2 ZNF638 DNAAF9 CD47 ARID1B SINHCAF ATXN10 MSR1 ZMYM5 EPB41L3 SUSD6 RBFOX2 SMARCA5 MICALL2 UBE4B DMTF1 ADAM10 CRKL PPP1R12A KDM5A EIF4E VEZF1 NUP58 RANBP9 RSBN1 TRIP11 NT5C2 CDC27 TMBIM6 STT3B SLTM SPATA13 CASZ1 CACNA1D NRG3 DIP2B RLF CCSER2 SLC16A10 CHD9 IGSF3 SIAH1 UBQLN1 CREB3L2 MED1 NSD1 MTMR11 HBS1L PIAS3 MYO5B OAT SLC30A9 PPP4R3A PAMR1 FOXN3 APOBEC3B SON FAM193A MTMR3 ATAD2B BCAR3 ZZZ3 UBR3 OLFM3 BDP1 FAM13C FNIP1 EIF3A ZDHHC21 NCOA3 PAG1 MIER1 LASP1 OPCML TOMM70 ITGAM FHIT GALNT7 DNAJC5 CHD2 CPSF6 TAB2 LARP4B PKP4 APLP2 STAT3 YY1 ATP13A3 SEC22A LUC7L NIPSNAP2 TRAK1 SYS1 ABLIM1 NR6A1 RPS6KB1 PDCD4 GBF1 CAPZA2 GSN VDR UHRF2 EP300 FAF2 PPFIBP2 MGA PPM1A SH3BGRL2 LRRK2 SGMS1 NOTCH2 SAMD4A MEIS1 CDYL ENTPD7 NNT UBE2N ADAMTS6 CHD1 ARHGAP5 RAP1B FBXW7 ATF7IP ZFP91 SERBP1 TRIT1 HIPK3 GRAMD4 MAN1A2 ATP8B1 STYK1 FARS2 NR3C1 LGR4 RNF111 SPINT2 MAP3K2 C16orf54 BRI3 USP7 SBNO1 YTHDC1 GTF2F2 EPHB2 RMND1 EIF4G2 AKAP13 MAGI1 DEPDC1B TBC1D15 RHOQ ZC3H14 FOXP4 ANKHD1 ACVR2A MED13 USP10 OCIAD1 XRN2 EEF2K ATP2A2 FCHSD2 PRKCI PTPN2 GTF2IRD1 SENP6 CCT3 NUP153 MAP7 SYK PAIP2 DNMBP RLIM OTUD7B LRCH1 LIN54 MAP3K14 PHF12 GATA4 AUTS2 PKNOX1 AFG2A NECTIN2 BPTF CLIP2 HNF1B PRDM2 LRIG1 RASL11A EPS8 DOT1L CSNK2A1 LGALS4 AGPAT3 ARID2 FBXL17 UACA UPRT MBP ATP1A1 PARD6G APP KDM3B MGAT3 BRWD1 TMEM132B GP2 NEGR1 RERE CTDSP2 HOOK1 PPP2CA TNKS DCP1A CNBP PHACTR4 YAP1 IPO7 MYO10 KDM4C SUZ12 SRFBP1 N4BP2L2 CDK7 MBTPS1 WDR33 WDR82 CFAP68 RBM4 FAM107B VGLL4 PXK NFYC ATP5MC1 TAOK1 CYSTM1 SLC35B3 TOX FADS2 ADGRA3 NIPAL2 ZFAND6 ITGA6 FARP1 KDM2A ADSS1 USP15 PLXNB2 FXR1 CDH1 CDC14A TSPAN14 RSF1 FARSA STXBP1 DDX6 ILRUN CADM2 DAPK2 BMPR1A AGBL4 TMEM80 PPP2R2A LEMD3 IL1RAPL2 TRIM33 MEIS2 SPECC1 MAP4K3 PJA2 SRP68 PLEKHA7 DLG2 MARCHF7 NRIP1 C6orf89 TACC2 TCF3 PBX3 YTHDF3 RAPGEF5 SLK ASIP TM9SF3 PELI1 WASF2 SLC71A1 EPB41L1 KMT5B MAP3K3 NPLOC4 ZFPM1 PRKN ARL8B TJP2 ZNF592 RAI1 MC1R ANXA4 KRCC1 IRF2 ARIH1 WTAP UBN2 DCAF5 DOCK1 RBM27 RBM5 UBR1 NDFIP1 DENND2B PTPRG MECP2 GDI2 YTHDF2 BRD1 GPAT4 CCSER1 AMD1 CTTNBP2NL GALNT2 STRA6 RIMKLA LRRC41 SRSF11 SIN3A GPR149 DGCR8 MBNL1 TCF12 NUDT3 SLC12A7 KLF3 SENP2 LARP4 SPTB PATL1 DCDC2 FZD3 SPAG9 MYO5A MAPK14 CTNNA1 GATAD2A EML4 RSPO2 ADD3 U2AF2 TNPO1 TNRC6C SYPL1 HECTD1 TMPO CFTR PPHLN1 KDM5C PARD3B CTNND1 TMCC1 PDE9A ZNF207 GSK3B TLK1 SAP18 BCOR SLC45A4 ARHGEF10L ATP2B1 FAM91A1 GPT2 BRD4 COBLL1 ITGB1 ZNF106 PPP2R5E MRTFA TAX1BP1 STOX2 IRF2BP2 ARGLU1 ZMIZ2 TOX3 CCNL1 RPS27 RICTOR ECPAS GATA6 CLCN7 AMBRA1 CIAO2B PSMC6 CYP27B1 ADK RBPMS PTPRF KLHL2 THSD7A SPPL3 PPP4R3B OSBPL3 BBX IP6K1 EPHB4 PDPK1 ZNF608 TRIM44 DAB2IP ANKS1B SEC24C WAPL AFF4 RASA1 POGZ ELF2 PAK2 RNF121 ADAP1 ADGRG2 CRACR2A BRD3 MAML3 ERG ANXA11 BCL2L13 PPP1CB PCM1 GMDS QKI ZDHHC9 CTNNA3 EPB41 LPP ELF1 ACVR1B RNF38 CHORDC1 RANGAP1 DAO RNF43 ASH1L OTOA PPARG CD44 WDR74 CLU NECTIN3 TRIM2 PLCH1 BIRC6 H6PD LGR5 CNOT6 PPTC7 SPRED2 LATS1 AKR1A1 MAP3K20 GRHL2 GGNBP2 MYO1D GNB1 CABLES2 ZC3H7A TAB3 PLEKHG3 HMGA2 RASSF3 ADIPOR2 RSRC2 RBM39 KIF2A IMMP2L SLC49A4 LUZP1 MMS19 NCOR2 EHMT1 RPRD1B CHKA ELOVL7 PDXDC1 LEF1 ZNF532 ELAVL1 MAEA TMC3 NCOR1 DMXL1 PPP1R2 NCOA1 CASK EPCAM RREB1 GPBP1 MTDH STEEP1 LYN LSM14A KHDRBS1 CHD6 KDM6A GAB1 FGD6 ATF2 DNAH10 CHMP4B SSU72 MBD2 MIDEAS EDEM2 ARHGEF38 EPB41L4B SPIN1 MAPK10 CBX1 SPRED1 ARNT TNS3 PRSS48 RUNX1 FAM241A IL4I1 MKLN1 NPTN TMEM135 CCDC33 TUT7 LAMP2 SMG1 CYB5B TCTN2 TNPO3 SRSF10 ITPK1 CDK13 PIR XPO7 BAIAP2L1 PUM1 PDGFA HGS PEX14 CSTF3 NODAL NEK6 HOMER2 KPNA4 UNK TCF20 SCML4 COPG2 NYAP1 NCOA5 UBE2K FNDC3B PIK3R1 CMSS1 ZNHIT1 CDK17 JADE3 SRSF7 MINK1 FOXK1 MACROD2 PPP1R13B TBL1X NDRG3 ERN1 KLHDC10 GALNTL6 STAG1 ATXN7 IP6K2 NAP1L4 STXBP5 BTRC NHSL3 BTBD7 CSMD3 SFI1 USP46 INTS6 TCF7L2 RNF11 SUCO MSL2 SNX13 GALNT1 MRGPRD RBM47 SIK3 ARHGEF28 NRXN1 TNRC6A NOTCH1 LRP6 FUBP3 TCERG1 LRRK1 RAF1 NFE2L2 RBM25 RECQL5 PTEN GAN AGPS NRF1 SLC66A2 ARMC7 SHB TXNDC11 SMAD4 PSME4 PTPRJ LONRF3 TBC1D8B ESRRA PPP3CB CDK16 RLBP1 NKAIN2 ANKRD11 B4GALNT2 ATP6V1C1 RTN4 PLEKHA1 SMAD1 BTAF1 DCBLD1 LRRC8D PRDM16 LMOD3 PRKCA DIDO1 STK40 RTN4RL1 ZNF292 FOXP1 PPP4R2 TMPRSS2 MAMLD1 RAP1A CDKL5 EIF3E WWC1 ACAP2 B4GALT6 PLS1 ALKBH5 CAND1 ISG20 ITPRID2 EIF3H KANSL1 SSBP3 GOLPH3 TSHZ3 KPNB1 KCMF1 NCOA4 ZNF397 SOX6 C6orf132 CPNE3 CSNK1A1 ATRX MRPL48 CHD7 TOMM20 KCTD20 GRM7 ETV6 SH3RF1 HIRA MBNL2 NBAS MACF1 THADA ABCD3 UBE2L3 LMO7 NFX1 AXIN1 ARID5B ACVR1 UBR5 ANO6 OSBPL8 MDP1 CAMK2D USP25 SLC25A25 SLC9A1 LPAR5 UBE2D2 ERI3 FEM1C SEC23IP KIAA0232 PCF11 RRP1B MED15 PPP6R3 CLOCK DPM1 CREBBP MTX2 USP3 PROM1 ARID4B MECOM ETF1 TGFBR2 CDH17 MUL1 MICAL2 ZBTB11 ALCAM CUL2 SACK1B MEX3C ZMYND8 CAPZB TRPC4AP UTY RBBP6 TRA2B SPNS3 CDK12 DLD FBXL4 PIP5K1B PAN3 GRAMD2A SND1 ZFHX3 RIC1 BAZ2A ERBIN KLHDC2 CELF1 UBE2G1 SMARCAD1 TPCN2 ADD1 UBR4 MPRIP SI MED13L SKI XPO6 RABGEF1 MID1 NR2C2 CEBPE WIPF2 WBP1L BMAL1 FUT8 VWF RALA TBL1XR1 PUS10 FKBP8 DNAJC7 PTP4A2 PHF20L1 SP3 ARFGEF3 VTI1A GPC5 ZFAND3 RBM33 FOXO1 SIPA1L1 OXA1L DSTN SFMBT1 SYMPK DEPDC5 SLMAP FBXO11 PTBP3 EPC2 AP3B1 PIAS2 MYB AP1AR FAT1 LAPTM4A COPS2 PAIP1 ZC3H3 CD2AP PPM1G ROCK2 MME CCNK EPO ST13 APC RASEF ZNRF3 KMT2C CDC42 PGM2L1 KRAS LMBRD2 SLC12A2 BNIP2 CAPN7 ADGRL2 USP24 FGFR2 NFKB1 SMOC2 CDK8 JAM2 HSD3B7 DCAF10 MYO1E DDI2 NLGN1 FIP1L1 TBCC WAC NGLY1 NEDD9 TNKS2 NPEPPS FOXJ3 KIF5B LDAH EPHA6 TBC1D2 LINGO2 EHF MAGI2 EXTL3 TBCA EDC3 NEDD4 PCNP DDX42 ARFIP1 LUC7L2 FNBP4 BRD8 TM9SF2 GRK3 CCNY PAPSS1 ETS2 HAPSTR1 NUMB WASL UBE2D3 FCHO2 PARD3 SMAD3 BCAP31 FRYL FNBP1L ITGA9 MLLT10 MARCHF6 ELL2 RRBP1 KLHL7 GGACT WNK2 CNTN5 ZFR NDUFS4 RALGAPA2 TAOK3 ANKRD28 NDEL1 KDM7A PPM1B JMJD1C IL1RAPL1 POLI PALS1 PTPN13 TLK2 FRS2 RYBP KPNA3 EIF3J YWHAQ GRB2 GNAQ MTUS1 SLC9A3 CS GRID2 ANAPC15 RDX NSD3 KMT2E IQGAP1 DNAJB6 JMY TNFAIP8 NAA50 MAN2A1 TRPM7 RANBP10

Column: NIHMS383718-supplement-12.xlsx-RTC-VIrHost_Overlap-HGNC_Symbol
Caption: dataset significantly overlaps with these candidate cancer genes (P < 0.0001) (Fig. 4b and **Supplementary Table 10**)
Genes (156): ABCD3 XPO1 NFE2L2 PPP1R13B PPM1G PAK2 GATAD2B SFI1 UTRN STRN3 AHCYL1 CTNNA1 ATP2A2 SCFD1 MED1 NOTCH2 CAPZB USP9X GALNT1 HSPA4 EGFR RB1 BMAL1 RRBP1 LMO7 CTNND1 NDEL1 CTTNBP2NL CNBP ERGIC1 TBC1D15 TMPO SLC12A8 ZNF207 TNPO1 AP3B1 ITPRID2 GATA6 CD44 CLU RUNX1 UBR4 SMAD3 TAF4 ITCH MICAL2 ATP2B1 SIAH1 UBE3A NDFIP1 SENP2 FAF2 MYB EHF ATXN2 CCT3 NSD1 EPHB2 ESYT2 TGFBR2 ATRX TM9SF3 FOXK1 PEX14 UBR5 GPAT4 FNDC3B POGZ HSD17B12 SEC62 OCIAD1 ITGB1 RTN4 FAT1 ANO6 ERG PDE4DIP NEDD4 PDXDC1 PPM1B CLCN7 KCMF1 TFRC NCOA3 PPM1A RAP1A LNX1 DPM1 KPNB1 EP300 COPG2 NFIA RBM4 PJA2 NSMCE2 CREBBP CCDC33 PLEKHA5 USP7 FARS2 ELF1 KHDRBS1 NFIB NFKB1 USP47 LAMP1 IP6K2 AP2B1 FKBP8 PTPRK KPNA3 ATP13A3 DDX6 UBAC2 GBF1 CDKAL1 RSRC2 UBQLN1 AAK1 MAVS FADS2 PSME4 FUBP3 ECE1 NRF1 UACA DNAJC7 ZER1 BCL2L13 STAT3 TAX1BP1 SP3 TP53 MTMR3 PPP6R3 HGS CTBP2 CAND1 ATP1A1 PDCD6IP KPNA4 PLXNB2 TNS3 AP2A2 LEMD3 PSMA3 PSMC6 ADAM10 SEC63 DIP2B FBXW7 LEF1 SRRM2 DNAJB6 STT3B RBPMS

Column: NIHMS383718-supplement-12.xlsx-MLV_Candidates-HGNC_Symbol
Caption: dataset significantly overlaps with these candidate cancer genes (P < 0.0001) (Fig. 4b and **Supplementary Table 10**)
Genes (225): TPX2 JADE2 C1orf56 SBNO2 MARK4 SUMO3 KLC3 NRP1 TCF7 ERCC1 PECAM1 TAF8 SH3BGRL3 UPK2 PRELP PIK3CD ATP8B3 VMP1 ENDOU FOXS1 TRAPPC4 VASP PHIP PEBP4 MILR1 DPAGT1 NAT10 NCOA3 ATP5F1D CEP95 ITGB2 FGD2 MKNK2 CCR3 FBF1 EXOC6 SLC39A13 GIMAP8 CHMP7 RAG2 CDKL3 PTTG1IP ARMC2 ONECUT3 HHEX ZDHHC19 SLC38A1 CCND2 CHST3 XTBD1 HDAC7 CNKSR1 TOMM6 ACOX1 MUC3A HYOU1 CD47 GALK1 IFTAP SPI1 FOXR1 CD52 SACK1F GABPB2 BCL2L1 H2AX UNC13D ERCC2 UNK H3-3B CXXC5 CDK17 SLC37A4 RTN2 PCYT1A TCF3 TRIM65 ITGB4 VPS11 CAPRIN1 CD74 CKM SPOCK2 TG VDAC1 RRAS2 ALS2CL CDK3 NTN1 SLA ZMYND8 SRP68 ERG28 PTPRJ IRS2 TIPE2 CCR1 VDR RPAP2 POLR1G DUSP15 NHLH1 EGFL7 PIK3R5 WBP2 MED20 TNFRSF10B MAFG STK11 OPTC C2CD2L CSNK1G2 GRAP2 REL FLVCR2 EVPL SEPTIN9 TEN1 SLC51A RAPGEF3 USP49 AHI1 GPX4 CFAP54 GMFG EXOC3L2 SLAMF6 RPAP3 TTLL5 ADAT3 PRICKLE4 DIPK1B HMBS AGPAT2 SLC38A2 SAMD4B IKZF1 POLG2 ENTHD1 BACH2 JDP2 RAB11FIP4 REXO1 PDIK1L BTG2 SLC48A1 MIDN CNN2 ABCA7 FYCO1 SCAMP4 TCOF1 BATF PTPN1 TRIM47 LTO1 MRPL38 PIGV MYB BTBD2 CCND3 SEMA6C MYLK2 PPP1R13L KLF16 PIM1 MYC BCL9L FRS3 FGFR3 FAM110D CCND1 ARID1A SOX4 ABHD17A COPB1 IFT57 SMURF2 DYNLT2B FOSB NCSTN ARHGAP45 MN1 DDX5 UBE2G2 NOTCH1 TACC3 MYO18A PAF1 RASGRP1 SCNM1 UBE2B POLR2E UBXN11 CENATAC SOX17 XCR1 FMOD ETS1 ZAP70 TTLL9 BNIPL GIMAP4 ZNF593 VANGL2 COPA CXCR5 ZNF217 LMO2 IL2RA RHOBTB2 PGC STING1 TMEM131 RPS25 CDC42SE1 BCL11A GFI1 STAT3 BYSL LYSMD1 CEP85 MED29 EVI5 CATSPER4

Column: NIHMS383718-supplement-12.xlsx-MLV_Tested-HGNC_Symbol
Caption: dataset significantly overlaps with these candidate cancer genes (P < 0.0001) (Fig. 4b and **Supplementary Table 10**)
Genes (210): CATSPER4 PTTG1IP TMEM131 BYSL TRIM47 NTN1 ERG28 CKM PAF1 CD52 GFI1 H3-3B STAT3 DIPK1B WBP2 JADE2 EXOC3L2 TRIM65 AHI1 DUSP15 ATP5F1D FAM110D GMFG IRS2 POLR1G LTO1 SLC38A1 HDAC7 ARMC2 POLR2E AGPAT2 MRPL38 NCSTN IKZF1 PCYT1A CENATAC KLF16 USP49 ZNF217 PIGV MKNK2 CCND3 VDR GALK1 COPB1 RASGRP1 RRAS2 TTLL5 BTG2 CCR1 ZNF593 FYCO1 SLA SLC48A1 TACC3 SH3BGRL3 ARHGAP45 MARK4 UPK2 MED20 MED29 SRP68 ALS2CL LYSMD1 EVI5 EGFL7 PRICKLE4 SACK1F NHLH1 BCL2L1 PECAM1 SPI1 BNIPL CXCR5 ENTHD1 ACOX1 MYC CCND2 MYO18A FGFR3 RAG2 C2CD2L ITGB2 RTN2 MYB SLC39A13 CD47 BTBD2 CSNK1G2 MN1 EXOC6 IFT57 ZAP70 RAPGEF3 OPTC FBF1 SAMD4B MAFG KLC3 TCF7 UNC13D CHST3 POLG2 CHMP7 VANGL2 ATP8B3 LMO2 ZDHHC19 GIMAP8 XCR1 DPAGT1 UBXN11 FOXR1 PGC TOMM6 PRELP PIK3CD C1orf56 RPAP2 RPAP3 IFTAP ETS1 BCL9L CD74 CXXC5 ERCC1 ABCA7 JDP2 HHEX ERCC2 PTPN1 CDK17 HYOU1 SCNM1 UNK SLAMF6 ITGB4 SLC37A4 CDKL3 UBE2G2 BATF CDC42SE1 RHOBTB2 NAT10 SOX4 TCF3 FOXS1 VPS11 TCOF1 XTBD1 BACH2 FOSB SPOCK2 FLVCR2 PTPRJ SBNO2 TNFRSF10B RAB11FIP4 CCND1 STING1 TAF8 BCL11A FMOD ZMYND8 PDIK1L GIMAP4 COPA TRAPPC4 CCR3 MIDN SMURF2 NOTCH1 REL PEBP4 GRAP2 GABPB2 EVPL PIK3R5 SCAMP4 FGD2 NCOA3 SEMA6C SUMO3 TTLL9 PHIP ENDOU TIPE2 REXO1 TPX2 PIM1 PPP1R13L NRP1 SLC38A2 VASP CDK3 HMBS STK11 UBE2B FRS3 MYLK2 CNN2 DYNLT2B CNKSR1 TG SOX17 SLC51A GPX4 ADAT3 IL2RA ABHD17A

Column: NIHMS383718-supplement-12.xlsx-MLV-VirHost_Overlap-HGNC_Symbol
Caption: dataset significantly overlaps with these candidate cancer genes (P < 0.0001) (Fig. 4b and **Supplementary Table 10**)
Genes (20): MYC PAF1 RRAS2 TNFRSF10B ETS1 NCOA3 REL COPB1 HDAC7 STAT3 GABPB2 SCNM1 SEPTIN9 CCND3 COPA MYB PTPN1 BYSL VPS11 LMO2

Column: NIHMS383718-supplement-12.xlsx-Restricted_CC_Tested-HGNC_Symbol
Caption: dataset significantly overlaps with these candidate cancer genes (P < 0.0001) (Fig. 4b and **Supplementary Table 10**)
Genes (99): SOCS1 EGFR EML4 IDH1 CEBPA PDGFRA VHL JAK3 IL7R NRAS CDKN2A PTEN EZH2 IKZF1 MEN1 TNFAIP3 MAP2K4 WT1 DAXX CDC73 PIK3R1 FLT3 KMT2C MED12 KIT PTCH1 PHOX2B PBRM1 FGFR1 FGFR2 SMO IDH2 NF2 BRCA1 HNF1A GATA3 BRCA2 MET JAK2 NOTCH2 SUFU FBXW7 BAP1 PIK3CA KDR PRKAR1A MSH6 MPL NTRK3 PAX5 KRAS MYD88 EP300 RB1 TSHR APC GATA1 AMER1 ERG DNMT3A NPM1 SMAD4 TET2 SETD2 ALK STK11 CSF1R HRAS CDH1 CYLD TP53 GNAQ PPP2R1A ACVR1B NF1 MSH2 ERBB2 MLH1 JAK1 ATM GATA2 ASXL1 SRC RUNX1 BRAF NOTCH1 AKT1 ABL1 CBL CARD11 CTNNA1 RET PTPN11 ATRX GNA11 FGFR3 CREBBP PRDM1 FOXL2
